Source: Rummagene, which extracts columns of genes from supplementary tables. Genes are given as human symbols even where the study used another organism, and not in the table's order.

Genes (13): NCR1 CD160 HCST HAVCR2 KLRD1 KLRC2 CD226 NCR2 KLRB1 FCGR3A TYROBP CD70 NCR3
Column: 41590_2025_2103_MOESM7_ESM.xlsx-3C-Unnamed_3

Genes (8): GZMA GRN GZMM FASLG PRF1 GZMK GZMB TNFSF10
Column: 41590_2025_2103_MOESM7_ESM.xlsx-3D-Unnamed_3

Genes (15): TNF CCL5 CSF2 LTA IL32 LIF XCL2 LTB CSF1 VEGFA IL16 XCL1 IFNG FLT3LG CCL3
Column: 41590_2025_2103_MOESM7_ESM.xlsx-3E-Unnamed_3

Genes (6): CCR5 CX3CR1 CXCR6 CXCR4 CXCR3 CCR2
Column: 41590_2025_2103_MOESM9_ESM.xlsx-5G-Unnamed_3

Genes (8): TNF PRDM1 GZMB EOMES NFIL3 PRF1 IFNG TBX21
Column: 41590_2025_2103_MOESM14_ESM.xlsx-E1B-Unnamed_4

Genes (8): CCR4 ITGB1 ITGAE CXCR3 CCR7 ITGA5 ZNF683 CXCR4
Column: 41590_2025_2103_MOESM14_ESM.xlsx-E1C-Unnamed_3

Paper: PMC11957989
